Paper: PMC1866176
Source: Rummagene, which extracts columns of genes from supplementary tables. Genes are given as human symbols even where the study used another organism, and not in the table's order.

Column: pone.0000458.s001.csv--Gene_Symbol
Caption: the distance measurement between clusters. All genes differentially expressed with p<0.05 are shown in **supplemental Table S1**  Microarray data. This spreadsheet lists all genes differentially expressed with a p-value<0.05 between pDCs from low- versus high-viremic individuals.(0.14 MB CSV)  Click here for additional data file
Genes (344): AAK1, ABCA10, ABCG2, ACADM, ACTR3B, ADAMTS13, ADRM1, AGO2, ALDH7A1, ALG14, ANGEL2, ANKMY1, ANKRD11, ANO9, AP1G2, AP1S3, AP2B1, APCDD1, APIP, ARHGAP26, ARMC7, ATAD5, ATP5MG, ATP6V0E2, ATP6V1A, AUH, AURKA, B3GNT8, B4GALNT1, BARX2, BBS1, BCAM, BCL2L15, BET1L, BMP4, C1QL2, C1QTNF12, C1QTNF4, C1orf56, C2, C22orf31, C8G, CABLES2, CALM3, CAMKK2, CAV1, CCDC106, CCDC13, CCL1, CCNB2, CCNC, CCNF, CCT8L2, CD83, CDC42BPG, CDC42EP4, CDH15, CDS2, CEACAM21, CELF6, CENATAC, CENPH, CEP85, CES5A, CHMP2B, CHRM1, CHRNB4, CLDN11, CLIC3, CLMN, CLYBL, CMTM7, CNKSR2, CNOT12, COG8, CPVL, CREB1, CROCC, CRYL1, CTSG, CYP4F11, CYP8B1, CYRIA, DARS1, DCAF4, DENND1C, DISP2, DMRTC2, DNAJC17, DTNA, ECHDC2, EFCAB11, ELMO3, ENTPD3, EPHB6, ERAP1, EREG, ERRFI1, EXOSC9, FAIM, FAM89A, FAM9B, FARS2, FASTK, FBXL7, FRMD4B, FZD5, GAS2L1, GATD1, GCM1, GEMIN4, GLS2, GNA14, GNLY, GPC2, GPR45, GRAMD1C, GRIP2, GRWD1, GSPT2, GSTM4, GSTZ1, GTSF1L, H2AJ, H3-3A, H3C10, HDAC1, HDAC9, HDDC3, HOXA1, HOXA3, HSF4, IDH3A, IFITM1, IFITM3, IGFBP4, IGHMBP2, IL27RA, IL2RB, ILRUN, IMMT, IRX6, KCNE1, KCNF1, KCNJ11, KCNJ2, KDM5C, KIF13A, KLHDC4, KLRC4, KRT38, KRTAP19-2, LIF, LOC391322, LOXL4, LTV1, M6PR, MAFG, MAGEB2, MAU2, MBNL3, MCL1, MDM2, MIB1, MINDY2, MLEC, MORN2, MRGPRD, MRGPRG, MRPL36, MRPS10, MRPS22, MSC, MSGN1, MTHFS, MTO1, MUC5B, NANOG, NECAB3, NEURL2, NLRP2, NOX1, NRAS, NRBF2, NT5C2, NUDT6, NUP153, ODF2, OR10H1, OR10H5, OR10K1, OR13A1, OR2J2, OR6B1, PADI4, PAX2, PAX9, PCDHA5, PCDHGA9, PCIF1, PCNX3, PCSK4, PDE8A, PDPR, PHF20L1, PI4KA, PKLR, PLA2G4A, PLAAT4, PLPP7, PNKD, POGZ, POLE, PPM1J, PPM1K, PPP1R3E, PRKAG1, PRKX, PRODH, PTBP3, PTH2R, PTK2B, RAB11FIP4, RAB31, RAD17, RAET1L, RANBP6, RARB, RBM34, RC3H2, RCOR1, REEP3, RELL2, RFK, RGS8, RIPK1, RLBP1, RNASE4, ROBO4, RPL27A, RPL31, RPL36AL, RPP21, RPS26, RRN3, RTP2, SACK1E, SBSN, SEC11A, SEL1L, SEPSECS, SERP2, SERPINF2, SERTAD1, SHTN1, SIT1, SKOR1, SLAMF9, SLC16A2, SLC25A39, SLC30A1, SLC30A5, SLC32A1, SLC38A5, SLC43A1, SLC6A2, SMUG1, SNX27, SPICE1, SPON1, SRPK3, SSR2, STAT3, STK24, STON2, STOX2, STRADA, STUM, SUPT20H, SURF2, SYN3, SYNE3, SZT2, TADA2A, TAF11, TAP1, TARBP2, TAS1R1, TAS1R3, TBC1D22B, TBL3, TBPL1, TBX3, TCEAL1, TDRD1, TEAD4, TFF3, TGS1, THRA, TIPE3, TMCO6, TMEM200B, TMEM240, TMEM263, TMEM63A, TMLHE, TMX4, TP53AIP1, TPMT, TRIB1, TRIP4, TSPAN2, TSPYL2, TTC12, TTI1, TTLL11, TTLL3, ULBP3, ULK4, USP32, VCL, VIPR2, VKORC1, VPS53, WARS1, WDR74, WRN, XCL1, XPO4, ZBED1, ZDHHC22, ZHX2, ZMYM1, ZNF174, ZNF195, ZNF273, ZNF397, ZNF419, ZNF502, ZNF568, ZNF676, ZNF681, ZNF71, ZSWIM3
